Paper: PMC9476339
Gene lists read by software from the paper's tables and supplementary files (Rummagene). Names were converted to human gene symbols, whatever the organism studied; row order is not kept.

Column: 13578_2022_Article_892.nxml--RNA
Caption: RNA of the hippocampus was extracted and retrotranscribed into cDNA by using an EntiLink™ **1**  Primers of RT-PCRβ-actinReversedPEX5R/Trip8bHCN1HCN2HCN3HCN4CD68
Genes (5): CD68, HCN2, HCN1, HCN4, HCN3
